Paper: PMC9671369
Gene lists read by software from the paper's tables and supplementary files (Rummagene). Names were converted to human gene symbols, whatever the organism studied; row order is not kept.

Column: pgen.1010478.s002.xlsx-Table_S2-Nearest_Gene
Caption: the UK Biobank http://www.ukbiobank.ac.uk. Numerical data for the Figs are available in S1 and **S2**  Marginal effect genetic association tests and genotype-by-UniEdu and genotype-by-EduYears interaction tests for refractive error-related phenotypes (avMSE, AOSW, and Myopic) in the Stage-I sample and Stage-II sample.(XLSX)  Click here for additional data file
Genes (23): CDKN3, CDRT15, CFAP299, EBF1, FAAP100, GGACT, GJD2, GPX6, GRIN2A, KCNQ5, KLHL1, LAMA2, LRRC4C, PRSS56, RBFOX1, SGF29, SLC1A2, SLC52A1, SP4, TCIM, THAP6, TOX, ZMAT4
